Paper: PMC5572395 (part 3 of 3)
Gene lists read by software from the paper's tables and supplementary files (Rummagene). Names were converted to human gene symbols, whatever the organism studied; row order is not kept.

Column: MSB-13-938-s011.xlsx-Dataset_EV10-Esophagus_mucosa
Caption: HPA ver. 16 annotation and co‐expressed with FASN in fewer than three human tissues (**Dataset EV10**)  Dataset EV10  Click here for additional data file
Genes (100): KRT6A, ABCE1, AIMP2, RRM2, TIMM8A, PNP, MVD, MSMO1, TMEM97, SC5D, SQLE, PSMD2, TSR1, RDH11, ACSL1, FADS2, EIF4G1, NCF2, DHCR7, PCYT1A, EIF5AL1, STARD4, PLA2G3, SLC31A1, LDLR, UMPS, LRRC59, HMGCR, NSDHL, SLC25A10, PSMA6, NOP9, PRXL2A, PSMD11, HNRNPL, MIA2, TKT, POP1, NMT1, ERG28, DLAT, PC, CYP51A1, PDP2, SND1, FBXL18, RTCB, APEH, GHITM, FEN1, RAN, GSR, PCYT2, SRP54, ALYREF, KRT5, EFTUD2, ACSS2, IDH3A, PCSK9, COPA, ACLY, FGFBP1, EEF2KMT, MFSD2A, FDPS, EIF4A3, INSIG1, TICRR, SCD, AKR1B10, LSS, LRP8, PSMA5, ACAT2, CHRNA5, USP14, COA7, YWHAQ, MAFG, FDFT1, ACO2, ACTG1, DPP3, ELOVL6, IDI1, STIL, ACTB, UTP15, EBP, G6PD, ADAM17, BAZ1A, HMGCS1, EAF1, PRDX1, TOMM40L, ELOVL5, FOXA1, AACS

Column: MSB-13-938-s011.xlsx-Dataset_EV10-Esophagus_muscularis
Caption: HPA ver. 16 annotation and co‐expressed with FASN in fewer than three human tissues (**Dataset EV10**)  Dataset EV10  Click here for additional data file
Genes (100): RPL7L1, TTLL12, SLC31A1, CANT1, COA7, MACROH2A1, TLCD2, MYCBP2, NCAPD3, ODF2, AIFM2, RPN1, WDR3, ACTL6A, ASH1L, TBCCD1, GPAM, FBXL18, CCT3, ZNF324, PIGM, MYBBP1A, SIRT7, EIF4G1, RBP4, SHC1, PLIN1, SSRP1, EI24, CLPB, ALG1, XRN2, POLR3H, KHNYN, ACSL1, TBC1D16, DHX37, SRPRA, EIF4A2, ST3GAL1, SRCAP, CORO1A, CCDC137, ZNF324B, INCENP, SIRAL1, DCAF11, AP5B1, UGGT1, AHCY, RAVER1, LRRC59, COPA, GPATCH4, ALYREF, NOP9, PRPF19, MPDU1, MLLT1, SND1, NUP188, SENP3, PGS1, DDX54, URB1, EFTUD2, EEF2KMT, CSTF2T, MOCS1, GRWD1, MIOS, DCAF1, EIF2AK1, NMT1, CCDC86, CYBC1, DHX9, BLTP2, SLC1A3, JADE2, SPOUT1, BRMS1L, JAK1, AIMP2, RNF31, DGAT2, TMEM164, CHPF2, MAVS, SHMT2, PRMT5, TINF2, PSMD2, PES1, NOP14, CD82, SEC24C, ABCE1, ALG3, ZNF446

Column: MSB-13-938-s011.xlsx-Dataset_EV10-Heart_atrial_appendage
Caption: HPA ver. 16 annotation and co‐expressed with FASN in fewer than three human tissues (**Dataset EV10**)  Dataset EV10  Click here for additional data file
Genes (99): PLIN4, LRRC4, PCK2, CYB5A, REEP6, FAM89A, CYP11A1, GPR17, SIGLEC14, TF, IRF8, ADIPOR2, ELOVL5, ACACB, MLXIPL, AACS, TALDO1, PRKAR2B, GPT2, HADHB, GPD1, NSDHL, MAOA, AKR1C3, MGST1, TKT, NMB, FAH, DUSP4, GRIN2A, CPM, ACSL1, TLNRD1, PTPN5, RBP4, TBC1D16, G6PD, SCD, PPARG, BOK, SLC29A4, PGD, GPR75, PLIN1, ATP6V1F, HADHA, SLC25A1, S1PR2, AMOTL2, LMOD1, ACLY, AIFM2, KCND1, DHCR24, MYO7B, ALDH1L1, TCN2, SUN2, MCCC1, C6, RETSAT, APOB, XIRP1, ACSS2, CIDEC, CD300LG, DGAT2, CPAMD8, SHMT1, AKR1C1, LIPE, SYN2, HRCT1, PRXL2A, PNPLA2, TRIM55, LMOD2, SAA1, MARCKSL1, CEBPA, GRK3, PECR, ABCD2, ELOVL6, SLC19A1, APBB1IP, FABP4, HMGCS2, TMEM37, TIMP4, SLC25A18, OTUD1, PLAAT5, SLC25A10, PC, GPAM, LAIR1, NEURL2, AGPAT2

Column: MSB-13-938-s011.xlsx-Dataset_EV10-Heart_left_ventricle
Caption: HPA ver. 16 annotation and co‐expressed with FASN in fewer than three human tissues (**Dataset EV10**)  Dataset EV10  Click here for additional data file
Genes (98): ATAD3A, PRELID1, TXNDC5, CD63, TUBB, KHSRP, PPIA, CFL1, DOT1L, SAA1, DPH2, SLC39A7, CAP1, SLC39A1, DDX54, HM13, TKT, PLIN1, DKC1, FTSJ1, ENO1, TUBA1B, EBNA1BP2, SQLE, MRTFA, CEBPA, GRWD1, MTHFD1L, NPC1, POP1, PRAF2, IRAK1, DNAJB11, SF3B4, MYBBP1A, PFAS, EIF5AL1, TOR1A, EIF4A1, NUP188, RPN2, DGAT2, ALG3, APMAP, NANS, DDX39A, POLR3H, ITGA5, NPM3, TMED9, ARHGDIA, PGM3, FNDC4, PLP2, PDCD11, ALYREF, LRRC59, PFN1, NCS1, ACTN1, SURF4, SF3A3, RBP4, WDR46, G6PD, CHPF2, CTPS1, MRTO4, EIF3B, FURIN, ELK1, PPM1G, SF3B2, ANXA2, ELOVL1, RPN1, ZYX, PA2G4, GNL2, SLC10A3, EIF5A, EIF6, ACLY, ANXA5, CLIC1, MGAT2, BRMS1, COL4A2, TUBB6, SCD, WDR1, FKBP1C, CCDC86, VARS1, SMARCA4, NONO, AP5B1, SNRPB

Column: MSB-13-938-s011.xlsx-Dataset_EV10-Liver
Caption: HPA ver. 16 annotation and co‐expressed with FASN in fewer than three human tissues (**Dataset EV10**)  Dataset EV10  Click here for additional data file
Genes (100): QRICH2, PLEKHH3, UPB1, THRSP, ELFN1, BLCAP, PRSS36, GGACT, EVPLL, ACLY, MAP2K6, CYP4F2, BCKDK, CRYAA, SLC25A1, MAMDC4, CBFA2T3, HAPLN4, GET4, SAMD4A, PHB2, ELOVL6, NOTUM, SUGP1, ONECUT2, DNAJC22, MGRN1, MAFB, TTPAL, TKFC, SLC2A4, SLC16A11, CHD1L, LDLRAD4, DAO, LRSAM1, MVK, CEBPA, GPD1, SCD, SCUBE1, IL17RE, CERK, POFUT1, VPS37D, DNMT3L, CSAD, PPP1R3B, TBC1D14, PRSS8, KBTBD11, SLC29A1, SH2B3, TMEM70, SLC15A1, CYP4F22, TASP1, POLE, GCK, SPG21, TM6SF2, SLC6A1, BAIAP2, ST6GALNAC2, GPAM, SLC25A44, SREBF1, SPSB3, TRPM7, DGAT2, CABLES1, ARRB1, SEC31B, ANKDD1A, LRATD2, RAC3, PLEKHA6, TEX30, RGS16, B3GNT2, PLAGL2, NLRP6, RNF144B, SLC19A1, PEX10, ISM1, RMND5A, PGM2, ACSF2, CCDC57, MPPED1, PKLR, CHADL, PRAP1, ADIPOR2, RAB26, GARNL3, NPC1L1, ZNF503, EXPH5

Column: MSB-13-938-s011.xlsx-Dataset_EV10-Lung
Caption: HPA ver. 16 annotation and co‐expressed with FASN in fewer than three human tissues (**Dataset EV10**)  Dataset EV10  Click here for additional data file
Genes (98): TTC39A, LAMP3, GSTA4, SACK1H, SFTA2, TM7SF2, SFTPD, SLC29A2, MLPH, ATP1B1, DCXR, EBP, ASL, MUC1, CACNA2D2, SQLE, MLXIPL, RHOBTB2, ROS1, SNTB1, TMEM97, TMEM164, TMEM163, BEX2, SMPDL3B, S100A14, ALOX15B, PLA2G4F, SFTPA2, WNT3, NCMAP, SFTPB, NAGS, CRTAC1, C1orf210, SCNN1A, KCNQ1, SCD, CAMSAP3, MCCC1, ZNF385B, ERG28, MUCL3, LSS, SLC34A2, SYNE4, SFTPA1, TLCD1, SNX25, SNX30, SHMT1, CTSH, PLA2G3, LMO3, DUOXA1, TFCP2L1, ACSS2, AP1M2, SLC22A31, TACC2, AGPAT2, NUDT16, C9orf152, DUOX1, ALPL, DHCR7, NAPSA, MFSD2A, SPTSSA, TMEM92, PCYT2, MBIP, DHCR24, ZBTB42, SDR16C5, RAP1GAP, AACS, EHF, HMGCS1, BDH1, SLC22A3, TST, SEZ6L2, PRR15L, PEBP4, C2, FREM2, MID1IP1, HPN, LPCAT1, LRRK2, SERPINF2, MGST1, LRP2, HMGCR, ABCA3, PCSK9, MVK

Column: MSB-13-938-s011.xlsx-Dataset_EV10-Minor_salivary_gland
Caption: HPA ver. 16 annotation and co‐expressed with FASN in fewer than three human tissues (**Dataset EV10**)  Dataset EV10  Click here for additional data file
Genes (100): HS3ST3A1, NFKBIA, TIPARP, TWIST2, KLHL25, TIMP4, ODC1, PPARG, RRP9, FASTKD2, TSEN2, SRM, NOTCH1, ZNF77, SIGMAR1, ADA, WDR4, GRWD1, CLCN6, STX11, G0S2, FLVCR1, SCD, ST6GALNAC4, MAP3K6, UTP15, GEMIN5, PNP, NOP16, SLCO4A1, PLAT, COL16A1, KRT16, ZNF473, POLR1A, DBF4, AMN, FSCN1, MYORG, URB2, LDLR, PNPLA3, IL6R, MID1IP1, CCL20, LSS, PHLDA2, PSMG4, PUS1, THRSP, TRARG1, SH3RF3, PDP2, DPEP1, NOL6, PCYT2, CCDC86, BMP1, CDKN1A, TMEM97, RBP4, EFNB1, PPAT, DGAT2, CYP51A1, CIDEC, ZNF787, SLC16A7, WDR18, TAF1D, TOMM5, PPP6R1, FAM107A, GPD1, MYBBP1A, DHCR7, TRMU, POLRMT, RNPS1, EDC4, PHRF1, POLR2E, SLC25A22, MVD, G3BP1, PRXL2A, H1-10, MAPKBP1, S100A7, UBAP2, CYP4B1, PDZRN3, STRADA, NOC2L, DUSP2, CAPN15, GPAM, ZNF593, SLC1A3, PLIN4

Column: MSB-13-938-s011.xlsx-Dataset_EV10-Nerve_tibial
Caption: HPA ver. 16 annotation and co‐expressed with FASN in fewer than three human tissues (**Dataset EV10**)  Dataset EV10  Click here for additional data file
Genes (98): APBB1IP, GBE1, PLIN4, SLC16A7, PFKFB1, SLC29A4, CEBPA, ACSL1, CHCHD10, PTX3, MGST1, SLC1A5, GPD1, CIDEC, TF, ACACB, PFKFB3, ABCD2, OLFM2, PPARG, NSDHL, FAH, GYS1, SESN2, PCK2, PDE3B, GPAM, GHR, PLPP3, DLAT, ANGPTL8, FGFRL1, AIFM2, DGAT2, PDE8B, SCD, ADIPOQ, ME1, CALB2, G0S2, SMTNL2, PLIN1, AGPAT2, COL6A3, STOX1, DDIT4, SLC5A6, TIMP4, C1QTNF1, LIPE, ACLY, CLDN23, CIDEA, SLC29A2, PGD, MPC2, FADS1, PLXNA4, EIF4EBP1, APMAP, AACS, LVRN, SLC19A3, DHCR7, LRP8, DUSP4, ACOT1, ACO1, LGALS12, PPIF, GOT1, ELOVL5, ECHDC3, RBP4, MLXIPL, MRAP, FAM89A, PNPLA2, INSIG1, TRARG1, ALPK3, CIMIP2B, ACSS2, SLC25A1, SLC2A4, SYN2, HK2, PRKAR2B, AK4, TMEM268, GYG2, ELOVL6, RETSAT, SLC7A10, PCK1, THRSP, TRIB3, MOCS1

Column: MSB-13-938-s011.xlsx-Dataset_EV10-Ovary
Caption: HPA ver. 16 annotation and co‐expressed with FASN in fewer than three human tissues (**Dataset EV10**)  Dataset EV10  Click here for additional data file
Genes (99): PCYT2, SLC27A4, SFXN5, POLD2, EIF4EBP1, RPS6KA4, SIGMAR1, SLC38A12, GPC1, NDUFS8, MCRIP2, MVD, GPATCH4, METTL1, SQLE, ACLY, IARS1, TUBA1B, MMAB, YIF1A, DHCR24, HMBS, LDLR, NUP188, NUDT8, SLC39A3, TOMM40, SLC2A6, INSIG1, RRP9, TUBG1, SRM, HMGCR, CIC, LSS, PUS1, NAXE, SCD, TH, B4GALT2, PDF, VARS1, PYCR3, ULK3, IRAK1, PTGES2, EBP, AARS1, UFSP1, WARS1, SEMA4B, TOR3A, MRTO4, FADS1, GIPC1, TMEM97, LRP8, ALDOC, ERG28, FDFT1, CYC1, AACS, RAB4B, THEM6, WDR46, SLC26A6, CCDC85B, HSD3B7, MVK, POLR3H, SLC7A1, TUBB4B, SREBF2, SC5D, PRADC1, PGP, RAB33A, CARS1, HYAL2, XPOT, FAIM2, ZNF385A, EEF2KMT, MSMO1, ACAT2, FADS2, HMGCS1, SNAI3, FDPS, CTU2, NSDHL, IDI1, SDC1, ELOVL6, DCTPP1, UQCC2, SLC25A22, CTPS1, SEC14L2

Column: MSB-13-938-s011.xlsx-Dataset_EV10-Pancreas
Caption: HPA ver. 16 annotation and co‐expressed with FASN in fewer than three human tissues (**Dataset EV10**)  Dataset EV10  Click here for additional data file
Genes (99): ACOT1, ACSS2, TUBB6, CYP4B1, GPD1, CDO1, LIPE, AOC3, PLIN1, MEDAG, CIDEC, HSPB7, PRXL2A, IGFBP5, AACS, CHRDL1, PC, MFAP5, AIFM2, AKR1C2, ACOT2, GPAM, SLC25A18, CABLES1, FABP4, SCARA5, PLIN2, LILRB5, ME1, ELOVL5, TIMP4, IGF1, ADAMTSL4, FOLR2, PALMD, NNAT, SLC19A3, CILP, PYGL, HSPA12A, LCN10, BHMT2, STX11, FHL1, HSPB6, ITGA7, PODN, CCL21, RNF157, COL5A3, KCNIP2, SCD, TF, SHMT1, NPR1, RBP4, HK2, CA5B, STON1, GSN, ADCYAP1R1, LPL, CAV1, ACACB, CES1, G0S2, TSKU, SLC7A6, NSDHL, RAMP2, DLAT, CXCL14, CD248, MEOX1, LAMC1, CORO2B, SLC2A1, FAH, ACSL1, FSTL1, PGD, AQP7, PRKAR2B, CNTFR, RBPMS2, ADAMTS15, NXPH4, OLFM2, DGAT2, SREBF1, CFD, GYG2, CLMP, PPARG, ACLY, CD36, ELOVL6, CEBPA, S100B

Column: MSB-13-938-s011.xlsx-Dataset_EV10-Pituitary
Caption: HPA ver. 16 annotation and co‐expressed with FASN in fewer than three human tissues (**Dataset EV10**)  Dataset EV10  Click here for additional data file
Genes (100): SLC44A4, CRY2, CAMKK2, GPC1, CTDP1, TBC1D8, MVK, SLC16A12, PGAP1, KRT8, MERTK, ABLIM2, BCR, TMEM201, AVPR1B, MTCH1, BLM, MSMO1, KRABD3, DCXR, CFAP61, PDE4D, FADS1, KRT18, TUBB2B, GRAMD4, MIOS, MAP1LC3B, SLC20A1, SHC1, CUX2, CDH20, CRYBA2, ABCC8, ZBTB49, NCAPD3, PACSIN1, ALKAL2, PCP4L1, NR1I3, FAM131C, FBRSL1, CSNK1D, FBXO31, RBBP8NL, KCNAB2, ACSL1, DLG5, SLCO5A1, HARS1, MVD, RIPK4, RASD1, PWWP3B, TLE1, GAL, DHCR7, LETM1, ATP6V1C2, SLC27A3, CRYAB, RALGAPA2, CNKSR3, NALF2, ZFAND5, NPTX1, SLC9A1, MFSD6L, ARMC12, PCBP3, FAM110C, UNC5A, USP31, MAMLD1, ANKRD53, PYGB, FST, FOXK2, SCNN1G, HLA-DOB, PDHA1, MEGF11, PIGG, SLC6A6, IRAK1, FLYWCH1, APBA2, KCTD17, YBX3, ZNF140, TRIM29, GJD2, GADD45B, CDC25A, INSR, RPRM, FURIN, ODC1, PMAIP1, ZNF189

Column: MSB-13-938-s011.xlsx-Dataset_EV10-Prostate
Caption: HPA ver. 16 annotation and co‐expressed with FASN in fewer than three human tissues (**Dataset EV10**)  Dataset EV10  Click here for additional data file
Genes (99): CHRNA2, PAK1IP1, KCNH6, TBC1D8, ZNF532, SLC39A7, MIOS, NEDD9, MCCC2, STK39, HID1, FXYD3, WWC1, CCDC86, BHLHA15, AP1B1, RAB1B, SAR1B, PC, SFXN2, STYK1, BCL2L1, CPE, DHCR7, TMEM121B, SH3BP4, AFF3, DUSP16, FKBP5, CENPN, PRKCZ, COPZ1, GOT2, DCXR, TBX3, DLG5, DNAH5, SMIM24, MIEN1, COPE, HIPK2, SLC9A2, ABHD2, SORD, NECTIN2, CARTPT, H1-0, ACAT2, VEGFA, TMEM208, SLC39A6, TECPR1, ORMDL2, PICK1, KLK3, CDYL2, KRT18, ERGIC1, ATP6V0D1, GCNT2, GMPR, ALOX15B, GJC3, GTF3C1, SPATC1L, CBS, GREB1, KLK4, SLC19A1, JADE1, SNX22, HERPUD1, SERHL2, SYT7, SGSM3, ASTN2, KRT8, GABRG3, PLPP1, MON1B, LMAN1L, CBX4, NANS, FAAP24, MALT1, FAM43A, PSMD8, RHPN2, GPT2, P4HB, ACADL, ELOVL5, HM13, HGD, TACC2, FADS2, CEP89, IDE, KDM4B

Column: MSB-13-938-s011.xlsx-Dataset_EV10-Skeletal_muscle
Caption: HPA ver. 16 annotation and co‐expressed with FASN in fewer than three human tissues (**Dataset EV10**)  Dataset EV10  Click here for additional data file
Genes (100): EXOC3, ZNF335, CDK5RAP2, STX5, TRIM32, DUS1L, BRAT1, PSMC5, RPL4, HMGB3, CEP250, CCND3, EIF4H, ZSWIM8, RPS8, SMARCA4, HARS1, RRP1, SND1, IMPDH2, LRRC41, TEPSIN, RHOA, TTPAL, FBL, SMC1A, CEBPA, GGT7, RPS18, PRPF19, GCN1, TSC22D3, SMARCD2, COPA, WDR81, SRSF9, ASPSCR1, CCDC57, DOCK3, SEC24C, RIN1, WDR46, SLC7A6, CYP26B1, SREBF1, RPL29, TBL3, VARS1, EZR, RSL1D1, DDX56, TP53, NONO, EIF3D, GPX1, FLOT2, RPL23A, SUPT5H, PEX16, DCXR, DDX54, KAT5, LMO2, IK, PPL, PNN, NAT10, CDKN1A, RPLP0, RPL12, RPS24, EIF3G, PFAS, DDB1, MAD1L1, ITGA10, DDX51, METTL3, KHDC4, CAPN15, FTSJ3, CYB561A3, SART1, BYSL, COL28A1, RPL10A, CDH15, THADA, PRMT5, RPL3, XPO5, NELFB, GPS1, ANAPC7, YJU2B, ATP13A1, XPC, TMEM198, FARSA, POLD1

Column: MSB-13-938-s011.xlsx-Dataset_EV10-Skin_lower_leg
Caption: HPA ver. 16 annotation and co‐expressed with FASN in fewer than three human tissues (**Dataset EV10**)  Dataset EV10  Click here for additional data file
Genes (100): DHCR7, AGPAT3, FDPS, ACO1, RNF216, TMEM164, FBXL18, CIDEA, PC, GPD1, ALOX15B, CALB2, PCK1, EIF4G1, ACOT1, SNX8, FA2H, CHP1, ACLY, EIF3B, SEC14L6, TLCD4, PLIN5, THRSP, UBIAD1, ACSM3, RAC3, ZSWIM8, EBP, ADAM15, PECR, SLC29A4, RHCG, ARHGDIA, GPAM, TF, CRAT, MVK, TBC1D16, SREBF1, DCXR, FITM2, INTS1, PSMD2, EMILIN3, NSDHL, ACAT2, FADS2, FBP1, ZBED3, SOAT1, SLC25A35, AACS, TMPRSS11E, FADS1, SLC25A10, HSD17B2, CHI3L1, CST6, LDHD, FOXK1, SLC25A1, SGK2, MGST1, ACSL1, SLC22A31, PMVK, ACSS2, ELOVL5, WIPI2, GPS1, ADGRL1, APOC1, RPTOR, P4HB, ACSBG1, IQCE, GAL, FAR2, HGS, NPLOC4, SCD, PCYT2, PLIN4, ZMIZ1, ELOVL3, BRI3BP, APMAP, INTS15, TMEM97, PGD, CIDEC, SLC27A2, TMEM63C, C1orf122, MLEC, NNAT, KRT79, MVD, ALDH1L1

Column: MSB-13-938-s011.xlsx-Dataset_EV10-Skin_suprapubic
Caption: HPA ver. 16 annotation and co‐expressed with FASN in fewer than three human tissues (**Dataset EV10**)  Dataset EV10  Click here for additional data file
Genes (100): TLCD4, PEX16, SLC25A1, SLC25A18, DHRS9, ALCAM, PMVK, PM20D1, ACADM, FITM2, ACSL5, MUC1, MECR, PNPLA5, ACSM3, MGST1, MSRB1, LRRC10B, ACOX2, C1orf122, PEX11A, ALOX15B, PPARG, SLC27A2, PXMP4, MVK, GAL, ACOT1, BRI3BP, THRSP, SGK2, DHCR7, TMEM164, APMAP, HACL1, UBIAD1, MAPK8IP2, SLC25A34, PCTP, SLC22A31, ACOT2, PNLIPRP3, CLMP, PLIN5, HAO2, IDH1, CLSTN3, EMILIN3, FADS1, TST, LDHD, KRT79, SOAT1, ZNF43, ACAA2, ELOVL5, PDZK1, PECR, LPIN1, SUOX, REEP6, PXMP2, FBP1, SLC46A3, HLCS, SYNE4, FAR2, CHI3L1, CIDEA, NSDHL, ACAA1, ELOVL3, TF, AGPAT3, ALDH1L1, DCXR, CYB5A, AWAT2, TMEM97, ACAT2, CYP4F8, SEC14L6, ACSBG1, FADS2, FA2H, ACSS2, GPD1, PCYT2, PC, APOC1, CRAT, BCAT2, PDHA1, ACSL1, ZBED3, G6PD, AGPAT1, ACO1, SLC29A4, SLC25A35

Column: MSB-13-938-s011.xlsx-Dataset_EV10-Small_intestine_terminal_Ileum
Caption: HPA ver. 16 annotation and co‐expressed with FASN in fewer than three human tissues (**Dataset EV10**)  Dataset EV10  Click here for additional data file
Genes (98): CCDC86, SRPX2, SULF2, EARS2, PDIA4, GBE1, ELOVL6, NEURL2, FPR1, PAICS, PPIL1, ACSL1, ADIPOQ, VCAN, LSS, EMILIN2, QSOX1, S100A9, G0S2, MMP14, APCDD1, PEMT, PDPN, STRAP, APMAP, EXOSC4, HM13, LILRA5, BZW2, EIF4A1, CD163, MGST1, ACSL4, CTSB, DGAT2, PDIA6, ACAT2, PLIN1, MVD, PCSK9, RNASE2, FCER1G, AMPH, RBP4, C5AR1, NAMPT, DLAT, CKAP4, MRPL47, TUBG1, MMP2, AOX1, TMEM147, IGF1, LILRA6, EIF5AL1, S100A8, F13A1, NMB, MYO1B, CSF3R, TMEM97, HSD11B1, SQLE, PTX3, PPIB, IL1R2, CPXM1, ADORA2B, WIPI1, CD248, MARCO, CTSL, PSMD14, FDPS, ASPH, MIPEP, SORD, PLTP, SLC11A1, TBC1D16, MEDAG, USP14, INSIG1, NRCAM, PPIF, FCGR2A, PRKAR2A, EIF4G1, SNAI1, IL1RAP, G6PC3, CDC42EP2, SCD, SLC1A5, TIMP4, GPAM, ADAMTS15

Column: MSB-13-938-s011.xlsx-Dataset_EV10-Spleen
Caption: HPA ver. 16 annotation and co‐expressed with FASN in fewer than three human tissues (**Dataset EV10**)  Dataset EV10  Click here for additional data file
Genes (100): PI3, MSTO1, COL27A1, ISG20L2, TNFRSF4, DHX37, EIF3B, NOP2, NAA15, IL18BP, IL32, UNC5B, CARD11, MYBBP1A, CCDC86, EIF4G1, PROB1, DNAJA3, IFRD2, CTU2, TCF7, XPO5, PML, SMG5, PGAM5, EIF2B5, TXLNA, CSTF2, YARS1, IL21R, CTPS1, HCFC1, ECD, CCDC137, BICDL1, CIC, DUS1L, UBE2O, CCT3, LCK, POLR1C, NAXE, TOP1MT, STAMBPL1, PPIL1, FCRL3, PFAS, RBAK-RBAKDN, PIK3C2B, PEA15, LRP8, IWS1, BYSL, ZNF598, OGFOD3, HSP90AB1, IRF9, PLCG1, TRAF4, ACHE, FLAD1, ALYREF, NOP56, PPIP5K1, YEATS2, ABCF1, METTL1, NCDN, PFDN2, SLAMF1, IGSF8, CAD, PSMD2, TDO2, TMC6, UBQLN4, SACK1G, POLR3H, GPATCH4, EIF5AL1, CCL19, PPA1, SEC24C, TRIM28, HSPA9, URB1, IL4I1, CYBC1, PNO1, ABCF3, ZNF316, TIMM8A, POLR3D, RNF213, HGS, EEF2KMT, SLC5A6, FBXL18, UBD, USP42

Column: MSB-13-938-s011.xlsx-Dataset_EV10-Stomach
Caption: HPA ver. 16 annotation and co‐expressed with FASN in fewer than three human tissues (**Dataset EV10**)  Dataset EV10  Click here for additional data file
Genes (98): CYB5A, ZNF587B, EHHADH, BSPRY, ICA1, DUS1L, MEST, BRMS1, SRP54, TRIM24, MGAT2, CYB561D2, ZNF552, EIF2AK1, JAGN1, PDILT, SLC25A10, DCAF11, ZBTB7B, CLUH, MIA2, IMPDH1, CTSD, DGAT2, TLCD1, KLF13, MGST1, SND1, RBP4, ELOA, RETSAT, SLC25A35, KNSTRN, RPS6KB2, FMO5, DCXR, IVD, APRT, DUOX1, PMM2, GPS1, REEP6, PIGM, ATP6AP1, TFCP2L1, TALDO1, LARGE2, TPRN, ASPSCR1, PEX16, C4BPB, EHF, TKFC, TMX2, DOLK, GYG2, TBC1D2, C14orf180, ACSL1, CTNS, DHCR24, ATP1A1, CARMIL1, SAR1B, P4HB, FOXA1, SLC35A4, CEBPA, PC, RAC3, PRKCD, ABCC8, COMTD1, MPC2, NCSTN, CHP1, BAIAP2, ACP2, DAGLA, RAB11FIP4, CPT2, XYLT2, SCD, PCYT2, MIOS, SGK1, DHRS7B, SLC38A10, AP1M2, SNX8, AACS, DUOXA1, KCNJ11, CORO1B, ZDHHC12, TMEM164, PFKFB2, CCND3

Column: MSB-13-938-s011.xlsx-Dataset_EV10-Testis
Caption: HPA ver. 16 annotation and co‐expressed with FASN in fewer than three human tissues (**Dataset EV10**)  Dataset EV10  Click here for additional data file
Genes (99): GCGR, COMTD1, SH3RF3, C3orf70, ANXA11, CPNE7, TRIM26, CNTNAP3, DCXR, DAGLB, GRID2IP, RIPK4, LRRC45, UPP1, AP5Z1, RAC3, GALK1, NOTUM, USF1, ARVCF, HSD17B7, IGSF8, MIDEAS, CYP2S1, ALDOC, DLG5, FHL3, PMS2, TREX2, EGR4, ELFN1, CHMP6, SMYD5, TRPV4, EIF4A3, PFAS, SYNGR3, USP36, SLC25A25, DDX11, DVL2, ROR2, TIMM8A, CYTH3, TBC1D16, RBFOX3, MAFK, WDR45B, FBXL18, CSTF2, GPSM1, ARHGDIA, RFNG, RNASEK, EGR1, PRDM16, FADS1, EBP, PRR5, ZNF12, SLC20A1, TMEM41A, GPS1, PRMT7, TBCD, MPV17L2, TMSB15A, CACNA2D2, DDX51, FADS2, HMGCS1, MAP2K3, FAAP100, SLC29A4, RABGGTA, PTGES2, COPA, ETV5, DVL3, POLR3A, UNC13A, TRMT2B, DDX54, EIF2B5, WNK2, CLN6, LDLR, SPHK1, DHCR7, METRNL, SLC16A3, TNK2, FAM131A, TAF7L, PAK4, ACAA1, MTCH1, PMM2, MYBBP1A

Column: MSB-13-938-s011.xlsx-Dataset_EV10-Thyroid
Caption: HPA ver. 16 annotation and co‐expressed with FASN in fewer than three human tissues (**Dataset EV10**)  Dataset EV10  Click here for additional data file
Genes (100): RETREG1, PLIN4, ECHS1, PEX19, SYN2, SLC2A4, SLC6A8, PC, ACACB, GPAM, FADS2, AGPAT2, SCD, LSS, AIFM2, GBE1, SLC22A3, NSDHL, ACOT2, ANGPT4, TF, DHCR24, PYGL, APCDD1, S100B, HADH, MME, ACOT1, ATP1A2, KLHL31, RBP4, GFOD1, DUSP4, ACLY, PLXNB3, SAA1, ASPNAT, LPL, PRXL2A, PNPLA2, FAH, CIDEC, ELOVL6, PDHB, TST, THRSP, PPARG, CES1, TMEM132C, SEC23A, MGST1, PPP1R1A, PLIN1, AKR1C3, PCYT2, ME1, ACSL1, ANGPTL8, AACS, MYORG, VKORC1L1, DBI, OLFM2, ADH1B, DLAT, TWF2, TIMP4, ACSS2, ABCD3, CDH23, ALAS1, KCNIP2, ALDH1L1, ALDOC, FABP4, GYG2, CIMIP2B, GPD1, MLXIPL, PCK1, INSIG1, DLD, CPT2, LIPE, SGK2, FADS1, DGAT2, AQP7, CYB5A, TYRO3, RERGL, MPC2, EBP, AIMP2, GLYCTK, PFKFB1, NPLOC4, APBB1IP, NDUFS1, PRKAR2B

Column: MSB-13-938-s011.xlsx-Dataset_EV10-Uterus
Caption: HPA ver. 16 annotation and co‐expressed with FASN in fewer than three human tissues (**Dataset EV10**)  Dataset EV10  Click here for additional data file
Genes (100): ERG28, GPATCH4, ADGRD1, FDXR, ATP5MC1, TUBA3D, PEMT, TKT, P4HB, COX8A, PCYT2, FDFT1, SQLE, PGD, SMPD4, TIMM8A, MRPL24, SLC27A5, PFAS, TOMM40, HMBS, SLC25A22, PTGES2, RUVBL1, GOT1, RHOF, CSTF2, CD248, NDUFB9, TYMS, B9D1, CYP51A1, PANK1, SREBF2, PUS1, DNPH1, IDI1, ALYREF, NDUFAF3, NDUFAF8, SNRPC, PDIA4, ACAT2, SCG5, G6PC3, DNAJB11, ZNF513, SLC19A1, SRM, LRP8, UBE2T, TGM2, SLC5A6, LDLR, FDPS, INSIG1, PRDX2, FADS2, NSDHL, MVD, RPS6KA4, MVK, VARS1, ELOVL6, CBX6, FADS1, TCEAL5, POLR3B, EIPR1, FARSA, UQCC2, DHCR24, REN, HMGCR, MSMO1, ELOVL5, SCD, SPATA24, CAD, BZW2, DPM2, LSS, SREBF1, EIF3B, SEC61B, DHCR7, MMAB, ALG3, TMEM198, TMEM97, DPH2, QTGAL, SH3BP1, PCOLCE, AACS, HMGCS1, EIF5AL1, AKR1A1, NUDT8, EBP

Column: MSB-13-938-s011.xlsx-Dataset_EV10-Vagina
Caption: HPA ver. 16 annotation and co‐expressed with FASN in fewer than three human tissues (**Dataset EV10**)  Dataset EV10  Click here for additional data file
Genes (100): CHP1, KCTD1, FDPS, CHAC2, KRT6B, TENT5B, DHCR7, SLC25A5, KRTDAP, IDI1, ACSL1, SACK1H, KLK8, ARF6, MACROH2A1, ELOVL6, SDR16C5, DBNL, SLC16A13, AP1B1, TBC1D10A, DGAT2, LPAR5, ZBTB7B, CYP4F3, PCYT2, MVD, RNF225, RAB5A, CYP51A1, POLDIP2, BAIAP2, C6orf132, AACS, NIPAL1, SERPINB5, NSDHL, ACAT2, ADGRF4, CCDC51, PTGR1, EIF4G1, TMEM79, ACKR2, RAB1A, SACK1G, PAQR5, TUBA1C, HMGCR, B3GNT2, HMGCS1, AKR1B10, FGFBP1, TUBA4A, FDFT1, SRXN1, ENTPD3, ALAS1, DSP, HOMER2, MTCH2, ACSS2, RAB11A, PANK1, ME1, SRPK1, TM7SF2, POLR3B, PGLYRP3, ABI1, KLK7, GPSM2, OPLAH, RAET1E, CD9, EIF5A, SPTBN2, CLIP1, SCD, SQLE, WNK1, MSMO1, HOPX, DSG3, TMEM154, POF1B, EIF5AL1, HYAL1, SLPI, MVK, KRT78, SLC27A4, EBP, SLC31A2, DHCR24, GLTP, ERG28, MIOS, PLA2G4F, MPDU1

Column: MSB-13-938-s011.xlsx-Dataset_EV10-Whole_blood
Caption: HPA ver. 16 annotation and co‐expressed with FASN in fewer than three human tissues (**Dataset EV10**)  Dataset EV10  Click here for additional data file
Genes (100): MAP4K1, HIP1R, RPTOR, NFATC2, PLXNA3, ENO2, SEMA4C, PORCN, CSNK1E, PHLDB3, DDX54, SRRT, CHST12, UCKL1, POLR3E, SPOCK2, LSR, DUSP8, USP11, HNRNPA0, BCL9L, PASK, RASA3, PELP1, TRAF1, PLXNA1, CD6, EP400, IGSF8, CCDC88C, DDX24, SUPT5H, NSMF, PCNT, PKD1, ZBTB4, RFTN1, CD5, USP36, MADD, ABL1, NFATC1, NUP210, AUTS2, UBAP2, SH2D2A, NUP188, IL21R, CCSER2, TSEN54, DDX27, TCOF1, SLC41A1, CARD11, FGFRL1, PRKCQ, DPH1, MYBBP1A, ZNF598, ITPR3, PHF1, HMGXB3, PPP1R13B, SMPD4, DDX51, SMG6, CTU2, PPP1R16B, FYN, PWP2, SPTAN1, CLSTN1, TRAF4, GDPD5, KDM2B, POMT1, SFI1, POLRMT, BRF1, EZR, FOXP4, TBCD, CDAN1, FBXO31, GGA2, GCN1, RHOF, ATXN2L, PCNX2, RUNX3, GATA3, ANO9, NUMA1, ATN1, CHD3, KMT2A, PIEZO1, PTPN7, FLNA, GNL1
